Paper: PMC12510405
Source: Rummagene, which extracts columns of genes from supplementary tables. Genes are given as human symbols even where the study used another organism, and not in the table's order.

Column: bbaf530.nxml-Table_3-Evidence_PMID
Genes (14): PIK3CA, EGFR, KRAS, ABL1, MAP2K1, KDR, PTEN, RAF1, ERBB4, PTK2, NF1, ERBB2, FGFR3, FGFR1
